Paper: PMC3032834
Source: Rummagene, which extracts columns of genes from supplementary tables. Genes are given as human symbols even where the study used another organism, and not in the table's order.

Column: v1.xml-Table_1-Genesymbol
Genes (11): BCL2A1, CCL2, CCL4, CDK20, COL3A1, GAPDH, IL1A, OSMR, RPL5, RPS27, SPP1

Column: v1.xml-Table_2-Gene_symbol
Genes (81): ACOX3, AGER, ALOX5AP, ALX1, ANXA3, AP3D1, ARL6IP1, ASF1B, ATP5MC1, C1RL, CABLES1, CALD1, CCL2, CCNA2, CCNB2, CCNF, CDC45, CDC6, CDCA3, CDH15, CENPA, CENPF, CEP72, CKAP2, CLEC2D, COL1A2, CTSK, CTTNBP2, DAB2, DBNDD1, DLGAP5, DPP4, DZIP1, ELMOD3, FANCD2, FAR2, FCAR, GPATCH8, HELLS, IL18BP, IQGAP3, KIF11, KIF20A, LBH, LILRA6, MBP, MCM2, NAAA, NDC80, NEK2, NKD2, NR2F1, NRM, OPN1LW, PCLAF, PF4, PMF1, RBL2, RNASE6, RRM2, RYBP, SFMBT2, SLC12A2, SMC2, SPAG5, SPC25, STMN1, SUSD3, SYTL1, TCFL5, TF, THBS2, TMEM204, TOP2A, TPX2, TRIP13, TYMS, USP9X, VCL, ZDHHC2, ZFC3H1

Column: v1.xml-Table_3-Gene_symbol
Genes (160): AATF, AIF1, AKAP12, AKAP5, ALKBH4, AMFR, ANGPT4, ARF6, ARIH1, ARPC1B, ARSB, ASPA, ATG5, ATIC, BBS7, C1QBP, C1orf52, CA8, CALCB, CALR, CBLN1, CCDC125, CCIN, CCL2, CCL5, CDK20, CEACAM8, CFAP298, CHD3, CHRAC1, CIAO2A, CIDEA, CLIC1, CLNS1A, CNIH4, CNTN1, COG2, CRYZ, CSN2, CSRP1, DCTN6, DDX28, DIP2B, DNAJA3, DNTTIP2, DONSON, DPM1, DUSP12, DYNLT2B, EAPP, ENAH, ENC1, ENKUR, EPB41L2, FBXO11, FDX2, FGD3, FKBP3, GBF1, GJA3, GKAP1, GLRB, GNB5, GNPAT, GPM6B, GRAMD1C, GSPT1, GSTK1, GTSE1, H2AX, HP1BP3, HSPA14, IDO2, IGF2BP3, IL1A, ISCU, KCNA4, LENG8, MCUR1, MEN1, MEST, MLF2, MORN2, MRPL13, MRPL3, MRPS11, MSR1, MSRB2, MTREX, NAA30, NCAPD2, NEDD4L, NIPSNAP1, NPRL2, NRXN3, NSA2, NXPH2, OPTN, OS9, PCCA, PCCB, PFDN5, PIGU, PIK3C3, PRR15L, PSMD1, PYGO2, QKI, RAB24, RAD51AP1, RARRES1, RBM23, REG3A, RGN, RIOX2, RPL10, RPL22, RPL35A, RPL5, RPS6, RPS6KC1, RSRC2, S100A10, SHMT2, SIAH1, SKIL, SLC19A2, SMC4, SNRPG, SOD2, SPINK1, SPP1, SSRP1, ST3GAL6, SYT4, TACC2, TAF11, TBC1D9, TCIRG1, TGFBR3, TIMM50, TM2D3, TMCC1, TMCC3, TMEM165, TMEM183A, TNIK, TNPO3, TTI1, TXN2, UACA, UBE2V2, UCHL5, VBP1, WDR54, XRCC5, YIPF2, ZC3H11A, ZMYM3, ZNF211

Column: v1.xml-Table_4-Gene_symbol
Genes (26): BCL2A1, BTN1A1, CA8, CCDC62, CCL4L1, COL3A1, COMMD7, CRISPLD2, EBF1, FBXL12, FOCAD, GALNT16, GPR155, HACD2, KCTD13, LRRC47, MARCKSL1, OSMR, PDGFC, RAD18, RAD51B, RCOR1, REM2, RPS27, TM9SF4, TMEM86A
